Gene lists read by software from the paper's tables and supplementary files (Rummagene). Names were converted to human gene symbols, whatever the organism studied; row order is not kept.

Genes (7): ALKBH5, FTO, IGF2BP2, METTL3, NSUN2, TET2, YTHDF2
Column: main.nxml-Table_1-Modifier

Paper: PMC12688690
